Gene lists read by software from the paper's tables and supplementary files (Rummagene). Names were converted to human gene symbols, whatever the organism studied; row order is not kept.

Genes (10): C12orf57, C2, C3, C4A, C5, C6, C7, C9, PLAC8, SUPT20H
Column: 41467_2025_59918_MOESM1_ESM.pdf-1-Cat

Genes (7): C2, C3, C4A, C5, C6, C7, C9
Column: 41467_2025_59918_MOESM1_ESM.pdf-7-Cat

Paper: PMC12092718
